Paper: PMC4213015
Gene lists read by software from the paper's tables and supplementary files (Rummagene). Names were converted to human gene symbols, whatever the organism studied; row order is not kept.

Column: pone.0110888.s004.xlsx-Table_S4-Gene
Caption: of a sporadic patient affected with nemaline myopathy, a congenital myopathy, from unaffected parents (**Table S4**)  Filtered variants from an exome of a patient with nemaline myopathy, ordered according to the ranked gene lists for congenital myopathies. (XLSX)  Click here for additional data file
Genes (244): ABCB6 ABCC6 ACO1 ACVR2B ADAMTSL2 ADCY6 ADGRA3 AHCTF1 AIFM3 AIPL1 AKIRIN1 AKR1B10 ANKS1A ANO3 ANO5 ARHGAP21 ARHGAP4 ARHGEF1 ARHGEF39 ASXL3 ATP1A4 AVPR2 BCKDHB BCS1L BICDL1 BMAL2 BMPER BRIX1 C17orf75 C20orf141 C5orf22 C8G CABIN1 CACNA1S CACNB3 CADPS CCNI2 CD163L1 CDC42BPB CDH3 CENPN CFTR CLCA4 CLEC3A CLEC7A COL15A1 COL27A1 COL4A4 CPZ CRISPLD2 CSMD2 CTNNA1 CTNNA3 CYB561A3 CYP4X1 DAB2IP DCHS2 DCLK2 DECR2 DIXDC1 DMD DMGDH DNAH8 DNAH9 DNAJC4 DNASE1L3 DOCK9 DYNC1H1 EFR3A EPB41L3 ERBB3 ESPN F5 FAM193A FANCG FAT1 FAT2 FBLN7 FBN3 FCER1A FER FGD6 FIG4 FLNA FNDC11 FRAS1 FRS3 GAS7 GEMIN4 GEMIN5 GNB1L GOPC GOSR2 GPNMB GPR87 GPX3 GRM1 GUF1 H1-1 HEATR9 HERPUD2 IDH2 IFIH1 IFNW1 IFT80 ISL1 ITGA2B JADE2 LILRB4 LOXL3 LSP1 MACF1 MAD1L1 MAGEA6 MAN2B2 MAPK14 MAPK8IP3 MAPT MAST2 MDM4 MFSD6L MICAL3 MIS18BP1 MKI67 MOG MSANTD4 MXRA5 MYBPC3 MYBPH MYH11 MYOF NCF2 NEBL NLRP1 NQO1 NRAP NUDT13 NXF1 NXPE1 OC90 ORC5 OS9 OTULINL PABIR2 PADI3 PAK5 PAQR5 PCDHB6 PDE1C PDGFRL PFKFB3 PGM5 PHLDB2 PIM3 PKP4 PLA2G4C PLCXD2 PLEKHH1 POM121 POTED PPARGC1A PRTG PXN RAB24 RABGAP1 RANGAP1 RBL1 RBM19 RGPD4 RHOBTB3 RNF168 ROBO2 RPS3 RRBP1 RRH RXFP2 SACK1C SACS SAMD11 SCEL SCNN1A SEMA5A SERPIND1 SETX SFTPA1 SGMS2 SH3GLB1 SIDT2 SLC16A6 SLC17A6 SLC18B1 SLC22A16 SLC35G6 SLC41A2 SLC67A2 SLF1 SP4 SPDEF SPESP1 SPNS1 SPTA1 SQSTM1 SRRM2 ST6GAL1 STAM2 SVEP1 SYNPO SZT2 TACC3 TCF7L2 TFIP11 THRAP3 TMPRSS11B TNIP1 TNP2 TRAIP TRIM31 TRIM36 TRPM3 TSPAN12 TSPAN8 TSPYL1 TTC39B TUB TULP4 TXNRD2 UBE3C UBR1 UBR4 UFL1 UQCRB USP31 USP34 UTP4 VLDLR VPS37B YEATS2 ZFHX3 ZNF143 ZNF398 ZNF609 ZNF649 ZW10 ZZEF1

Column: pone.0110888.s002.xlsx-MFM-Unnamed_1
Caption: 9 disease groups, including annotation detailed in the next subsection, can be found in **Table S2**  Full ranked gene lists for each disease group. (XLSX)  Click here for additional data file
Genes (2492): AAAS AASS AATF ABAT ABCA1 ABCA3 ABCA5 ABCB11 ABCB8 ABCC6 ABCC8 ABCC9 ABCD1 ABCD3 ABCG5 ABHD12 ABHD5 ABI1 ABI2 ABL1 ABL2 ABLIM1 ABLIM2 ABLIM3 ABRA ACAD9 ACADM ACADS ACADSB ACADVL ACAP3 ACE ACE2 ACHE ACKR3 ACOX1 ACP2 ACTA1 ACTA2 ACTB ACTC1 ACTG1 ACTG2 ACTL7B ACTN1 ACTN2 ACTN4 ACTR10 ACTR1A ACTR1B ACTR2 ACTR3 ACTR3B ACTR3C ACVR1 ACVRL1 ACY1 ADA ADAM12 ADAM15 ADAM17 ADAM19 ADAM9 ADAMTS10 ADAMTS13 ADAMTS18 ADAMTSL2 ADARB1 ADCY5 ADCY6 ADCYAP1 ADD1 ADD2 ADD3 ADGRG6 ADGRV1 ADIPOQ ADIPOR1 ADM ADNP ADORA1 ADORA2A ADORA2B ADRA1A ADRA1B ADRA2B ADRB1 ADRB2 ADSL AFAP1 AFDN AFG3L2 AGA AGBL1 AGBL4 AGBL5 AGL AGPAT2 AGRN AGT AGTPBP1 AGTR1 AGTR2 AGXT AHCY AHI1 AIF1 AIF1L AIFM1 AIMP1 AIP AIRE AJUBA AKAP1 AKAP13 AKAP4 AKAP5 AKAP7 AKT1 AKT2 ALAD ALDH18A1 ALDH1A2 ALDH5A1 ALDH7A1 ALDOA ALDOB ALDOC ALG1 ALG3 ALG6 ALMS1 ALOX12 ALOX5 ALPL ALS2 ALX3 AMER1 AMN AMOT AMPD1 AMPH AMT ANG ANGPT1 ANK1 ANK2 ANKH ANKRD1 ANKRD17 ANKRD2 ANKRD23 ANLN ANO5 ANOS1 ANTXR1 ANTXR2 ANXA1 ANXA2 ANXA5 ANXA6 AOX1 AP1G1 AP4M1 APBB1 APBB2 APBB3 APC APC2 APLNR APOA1 APOB APOE APP APTX AQP1 AQP2 AR ARC AREL1 ARF1 ARFGEF1 ARFGEF2 ARG2 ARHGAP1 ARHGAP10 ARHGAP12 ARHGAP26 ARHGAP27 ARHGAP32 ARHGAP35 ARHGAP39 ARHGAP42 ARHGAP6 ARHGAP9 ARHGEF10 ARHGEF11 ARHGEF2 ARHGEF25 ARHGEF6 ARID3A ARL3 ARL4C ARL6 ARL8A ARL8B ARPC1A ARPC1B ARPC2 ARPC3 ARPC4 ARPC5 ARPC5L ARSA ARSB ARSL ARX ASAH1 ASAP1 ASL ASPA ASPH ASXL1 ATCAY ATE1 ATG5 ATIC ATL1 ATM ATN1 ATP13A2 ATP1A1 ATP1A2 ATP1A3 ATP1B1 ATP2A1 ATP2A2 ATP6V0A2 ATP7A ATP7B ATPAF2 ATR ATRN ATRNL1 ATRX ATXN1 ATXN10 ATXN2 ATXN3 ATXN7 AUH AVIL B2M B3GAT3 B3GLCT B4GALT1 B4GALT7 B9D1 B9D2 BACH1 BAG1 BAG2 BAG3 BAG4 BAG5 BAIAP2 BAIAP2L1 BAIAP2L2 BAX BAZ1B BBOX1 BBS1 BBS10 BBS12 BBS2 BBS4 BBS5 BBS7 BBS9 BCAR1 BCHE BCKDHA BCKDHB BCL2 BCL2L11 BCL6 BCL7B BCL9 BCL9L BCOR BCS1L BDKRB2 BEAN1 BFSP1 BFSP2 BGN BICD1 BICDL1 BIN1 BIN3 BIRC5 BLOC1S2 BMF BMP10 BMP2 BMP4 BMPER BMPR1A BMPR2 BNIP3 BNIP3L BRAF BRCA1 BRCA2 BRSK1 BRWD1 BRWD3 BSCL2 BSG BSND BTAF1 BTC BTD BTK BUB1B BUB3 C10orf90 C3 C9orf72 CA4 CACNA1A CACNA1C CACNA1H CACNA1S CACNA2D1 CACNA2D2 CACNB1 CACNB2 CACNG1 CADM1 CADM2 CADM3 CALCA CALCRL CALD1 CALM1 CALM2 CALM3 CALR CAMK2B CAMK2D CAMK2G CAMSAP1 CAMSAP2 CAMSAP3 CAMTA2 CANT1 CAP1 CAP2 CAPG CAPN1 CAPN10 CAPN2 CAPN3 CAPN6 CAPNS1 CAPZA1 CAPZA2 CAPZA3 CAPZB CASK CASP8 CASQ1 CASQ2 CASR CAV1 CAV2 CAV3 CAVIN1 CAVIN4 CBS CC2D2A CCBE1 CCDC88A CCDC88B CCDC88C CCL2 CCN2 CCN6 CCR5 CCT5 CD151 CD2AP CD47 CD86 CD96 CDC42BPA CDC42BPB CDC42EP1 CDC42EP3 CDC42EP4 CDC73 CDH1 CDH10 CDH11 CDH12 CDH13 CDH15 CDH18 CDH2 CDH24 CDH3 CDH4 CDH5 CDH6 CDH7 CDH8 CDH9 CDK2 CDK4 CDK5R1 CDK5RAP2 CDK6 CDKL5 CDKN1A CDKN1B CDKN1C CEBPB CEP164 CEP290 CEP57 CERT1 CFC1 CFL1 CFL2 CFLAR CFTR CGN CGNL1 CHAT CHD2 CHD7 CHGA CHGB CHMP2B CHRD CHRM2 CHRM3 CHRM4 CHRNA1 CHRNA3 CHRNB1 CHRNB2 CHRNB4 CHRND CHRNE CHRNG CHST14 CHST3 CIMAP3 CISD2 CIT CKM CKMT2 CLASP1 CLASP2 CLCF1 CLCN1 CLCN5 CLCN7 CLCNKA CLCNKB CLDN1 CLDN10 CLDN11 CLDN12 CLDN14 CLDN15 CLDN16 CLDN17 CLDN18 CLDN19 CLDN2 CLDN20 CLDN22 CLDN23 CLDN3 CLDN4 CLDN5 CLDN6 CLDN7 CLDN8 CLDN9 CLIC4 CLIC5 CLIP1 CLIP2 CLIP3 CLMN CLN3 CLN5 CLN6 CLN8 CLNK CLU CMTR1 CNBP CNN1 CNN2 CNN3 CNOT12 CNP CNTF CNTN1 COA5 COL11A1 COL11A2 COL13A1 COL15A1 COL17A1 COL1A1 COL1A2 COL2A1 COL3A1 COL4A1 COL4A3 COL4A6 COL5A1 COL5A2 COL6A1 COL6A2 COL6A3 COL7A1 COL9A3 COLQ COMP COPB2 COQ2 COQ8A COQ9 CORO1A CORO1B CORO1C CORO2A CORO2B CORO6 COTL1 COX10 COX15 COX6B1 CP CPAP CPOX CPT1A CPT2 CRB3 CREB1 CREBBP CRELD1 CRHR2 CRK CRLF1 CROCC CRYAA CRYAB CSF1 CSK CSNK2A1 CSNK2A2 CSRP2 CSRP3 CST3 CSTB CTBP1 CTDP1 CTH CTNNA1 CTNNA2 CTNNA3 CTNNAL1 CTNNB1 CTNND1 CTNND2 CTNS CTSB CTSC CTSD CTTNBP2NL CUBN CUL7 CXADR CXCR4 CYB5R3 CYBA CYBB CYFIP1 CYLD CYP11A1 CYP11B1 CYP11B2 CYP24A1 CYP27A1 CYP27B1 CYP2R1 CYP7B1 D2HGDH DAAM1 DAAM2 DAG1 DAPK1 DAPK3 DBN1 DBNL DBT DCAF17 DCC DCLRE1C DCTN1 DCTN2 DCTN3 DCTN6 DCX DDC DDR2 DECR1 DES DGCR8 DGUOK DHCR24 DHCR7 DHH DIAPH1 DIAPH2 DIAPH3 DIXDC1 DLAT DLC1 DLD DLG1 DLG5 DLK1 DLL1 DLL4 DLX2 DLX5 DMD DMGDH DMPK DMTN DNAH11 DNAI1 DNAJA3 DNAJC19 DNAJC5 DNASE1 DNASE2 DNM1L DNM2 DNMT3B DOCK1 DOCK3 DOCK5 DOK7 DOLK DPAGT1 DPM1 DPYD DPYSL3 DRD1 DRD2 DROSHA DRP2 DSC2 DSCAM DSCAML1 DSG2 DSP DST DSTN DTNA DTNB DTNBP1 DUSP1 DYM DYNC1I1 DYNLL2 DYSF E2F1 ECEL1 EDN1 EDN2 EDN3 EDNRA EDNRB EFEMP1 EFEMP2 EFNB1 EFNB2 EGFR EGLN1 EGLN2 EGLN3 EGR2 EGR3 EHMT1 EIF2AK4 EIF2B1 EIF2B2 EIF2B3 EIF2B4 EIF2B5 ELN ELP1 EMD ENAH ENC1 ENG ENO1 ENO3 EP300 EPAS1 EPB41 EPB41L1 EPB41L2 EPB41L3 EPB41L4A EPB41L4B EPB41L5 EPHB4 EPM2A EPO EPOR ERBB2 ERBB3 ERBB4 ERCC1 ERCC2 ERCC3 ERCC6 ERCC8 ERLIN2 ERMN ESCO2 ESPN ESR1 ESR2 ESRRG ETFA ETFB ETFDH ETHE1 ETV1 EVC EVC2 EVL EWSR1 EXT1 EXT2 EYA1 EZH2 EZR F11 F11R F2R FA2H FADD FAH FANCA FANCC FANCD2 FANCE FARP1 FARP2 FAS FASTKD2 FBLIM1 FBLN1 FBLN5 FBN1 FBN2 FBP1 FBXO25 FBXO32 FBXO7 FER FERMT1 FERMT2 FERMT3 FES FEZ1 FGD4 FGF10 FGF14 FGF16 FGF2 FGF23 FGF6 FGF8 FGF9 FGFR1 FGFR2 FGFR3 FGFRL1 FGR FH FHDC1 FHL1 FHL2 FHL3 FHOD1 FHOD3 FIG4 FILIP1L FKBP15 FKBP1A FKBP1B FKBP1C FKBP4 FKRP FKTN FLII FLNA FLNB FLNC FLRT2 FLT1 FLT4 FLVCR1 FMN1 FMN2 FMNL1 FMNL2 FMNL3 FMOD FMR1 FN1 FNBP4 FNTA FOXC1 FOXC2 FOXF1 FOXG1 FOXH1 FOXJ1 FOXJ3 FOXK1 FOXM1 FOXO1 FOXP1 FOXRED1 FPGT-TNNI3K FRAS1 FREM2 FRG1 FRMD3 FRMD5 FRMPD4 FSCN1 FSCN2 FSCN3 FST FSTL1 FTL FTO FUCA1 FUS FXN FXR1 FXYD1 FXYD5 FYB1 FYN FZD4 G6PC1 G6PC3 GAA GAB1 GAB2 GAB4 GABARAP GABARAPL1 GABARAPL2 GAD1 GAL GALC GALE GALNS GALNT3 GALR2 GAMT GAN GAS2 GAS2L1 GAS2L2 GAS7 GATA1 GATA4 GATA5 GATA6 GBA1 GBE1 GC GCDH GCH1 GCK GCLC GCM2 GCOM1 GCSH GDAP1 GDF1 GDF5 GDF6 GDNF GFAP GFRA1 GHSR GIPC1 GJA1 GJA5 GJB1 GJB2 GJC1 GJC2 GJD4 GK GLA GLB1 GLDC GLE1 GLI1 GLI3 GLRA1 GLRB GLRX3 GM2A GMFB GMFG GNA11 GNAO1 GNAQ GNAS GNE GNG12 GNPAT GNPTAB GNPTG GNS GPAA1 GPC3 GPC6 GPHN GPI GRB2 GRID2IP GRIN2B GRK2 GSC GSK3A GSK3B GSN GTF2H5 GUCY1A1 GUSB GYS1 GYS2 HABP4 HADH HADHA HADHB HAND1 HAND2 HAP1 HAS2 HAX1 HBA1 HBA2 HBB HBD HBEGF HCCS HCK HCN2 HCN4 HCRT HDAC1 HDAC2 HDAC3 HDAC4 HDAC5 HDAC6 HDAC9 HECW1 HECW2 HEXA HEXB HEXIM1 HEY1 HEY2 HEYL HFE HGD HGSNAT HHEX HIBCH HIF1A HIF1AN HIF3A HIP1 HIP1R HLA-DQB1 HLA-DQB2 HLA-DRB1 HLCS HLX HMBS HMGA1 HMOX1 HNF1A HNF1B HNF4A HNRNPH1 HNRNPH2 HOMER1 HOMER2 HOOK1 HOOK2 HOOK3 HOPX HOXA1 HOXA13 HOXA2 HOXB1 HOXB2 HOXB4 HOXC10 HOXD10 HOXD13 HOXD9 HPCA HPGD HPRT1 HPS1 HRAS HRC HSBP1 HSD17B10 HSD17B4 HSD17B7 HSPB1 HSPB2 HSPB3 HSPB6 HSPB7 HSPB8 HSPB9 HSPD1 HSPG2 HSPH1 HTR1B HTR1D HTR2B HTRA2 HTT HYCC1 HYLS1 IDO1 IDS IDUA IER3 IFFO1 IFFO2 IFNG IFRD1 IFT122 IFT172 IGF1 IGF1R IGF2 IGF2R IGFBP3 IGFBP4 IGFBP5 IGFN1 IGHMBP2 IKBKB IL15 IL1B IL6 IL6ST ILF3 ILK INA INF2 INO80 INPP5D INPP5E INPP5F INPP5K INPPL1 INS INSR INTS6 INVS IQGAP1 IQGAP2 IRAK1 IRS1 IRX4 ISCU ISL1 ITCH ITGA1 ITGA6 ITGA7 ITGAV ITGB1 ITGB1BP2 ITGB4 ITGB5 ITPA ITPR1 ITPRID2 IVNS1ABP JAG1 JAKMIP1 JARID2 JMJD6 JMY JPH1 JPH2 JPH3 JSRP1 JUND JUP KALRN KAT2B KATNA1 KATNB1 KCNA1 KCNB2 KCNC3 KCND3 KCNE1 KCNE2 KCNH2 KCNIP2 KCNJ1 KCNJ10 KCNJ11 KCNJ12 KCNJ2 KCNJ3 KCNJ5 KCNJ8 KCNMA1 KCNQ1 KDM4D KDM4E KDM5C KDR KIF18A KIF1A KIF1B KIF22 KIF23 KIF26A KIF2C KIF3A KIF5A KIF5B KIF7 KIFAP3 KIFBP KIRREL1 KIRREL2 KIRREL3 KIT KL KLC2 KLC3 KLF15 KLF2 KLF4 KLF5 KLHL1 KLHL17 KLHL2 KLHL20 KLHL27 KLHL3 KLHL4 KLHL41 KLHL5 KNCN KNG1 KPTN KRAS KRT1 KRT10 KRT12 KRT13 KRT14 KRT15 KRT16 KRT17 KRT18 KRT19 KRT2 KRT20 KRT222 KRT23 KRT24 KRT25 KRT26 KRT27 KRT28 KRT3 KRT31 KRT32 KRT33A KRT33B KRT34 KRT35 KRT36 KRT37 KRT38 KRT39 KRT4 KRT40 KRT5 KRT6A KRT6B KRT6C KRT7 KRT71 KRT72 KRT73 KRT74 KRT75 KRT76 KRT77 KRT78 KRT79 KRT8 KRT80 KRT81 KRT82 KRT83 KRT84 KRT85 KRT86 KRT9 KY L1CAM LAD1 LAMA2 LAMA3 LAMA4 LAMB1 LAMB2 LAMB3 LAMC1 LAMC2 LAMP1 LAMP2 LANCL2 LARGE1 LASP1 LATS2 LBR LBX1 LCK LCP1 LDB3 LDHA LEFTY1 LEFTY2 LEMD3 LEP LEPR LGALS1 LIFR LIG3 LIMA1 LIMCH1 LIMS1 LIMS2 LIMS3 LITAF LLGL1 LMAN1 LMBRD1 LMCD1 LMNA LMNB1 LMNB2 LMO7 LMOD1 LMOD2 LMOD3 LMTK2 LMX1B LOX LPIN1 LPL LPXN LRP2 LRP5 LRPPRC LRRC10 LRRK2 LSP1 LTB4R LTBP4 LTN1 LUM LY6E LYN LYST MACF1 MAD1L1 MAEA MAGI1 MAGI2 MAGI3 MAML1 MAMSTR MAN2B1 MANBA MAOA MAP1B MAP1S MAP2K1 MAP2K2 MAP2K3 MAP2K5 MAP2K6 MAP3K1 MAP3K3 MAP3K7 MAP4K2 MAP4K5 MAP6 MAP6D1 MAPK1 MAPK11 MAPK12 MAPK13 MAPK14 MAPK7 MAPK8 MAPK8IP1 MAPK8IP2 MAPK8IP3 MAPK9 MAPKAPK2 MAPRE1 MAPRE2 MAPRE3 MAPT MARCKS MARK4 MAST2 MAT1A MATR3 MB MBNL1 MBNL2 MCCC1 MCCC2 MCM2 MCOLN1 MDM2 MECOM MECP2 MED1 MED12 MED24 MED25 MED28 MED30 MEF2A MEF2C MEF2D MEFV MEGF8 MEN1 MEOX1 MEOX2 MESP1 MEST MET MFN2 MGAT2 MGP MGRN1 MIB2 MICALL2 MID1 MKKS MKS1 MLPH MLYCD MMAA MMAB MMACHC MMADHC MMP14 MMP2 MMP9 MMUT MNX1 MOCS1 MOCS2 MOGS MORF4L1 MOSPD3 MPI MPO MPRIP MPV17 MPZ MPZL3 MRPL38 MRPS16 MRPS22 MRTFA MRTFB MSC MSN MST1R MSTN MT-CO1 MT-ND6 MTERF2 MTERF3 MTERF4 MTHFR MTM1 MTMR14 MTMR2 MTOR MTRR MTSS1 MTSS2 MTTP MTUS2 MUSK MVK MYBPC1 MYBPC2 MYBPC3 MYBPH MYC MYCBP2 MYCN MYF5 MYF6 MYH1 MYH10 MYH11 MYH13 MYH14 MYH15 MYH2 MYH3 MYH4 MYH6 MYH7 MYH7B MYH8 MYH9 MYL1 MYL11 MYL12A MYL12B MYL2 MYL3 MYL4 MYL5 MYL6 MYL6B MYL7 MYL9 MYLIP MYLK MYLK2 MYLK3 MYO10 MYO15A MYO15B MYO16 MYO18A MYO18B MYO19 MYO1A MYO1B MYO1C MYO1D MYO1E MYO1F MYO1G MYO1H MYO3A MYO3B MYO5A MYO5B MYO5C MYO6 MYO7A MYO7B MYO9A MYO9B MYOCD MYOD1 MYOF MYOG MYOM1 MYOM2 MYOT MYOZ1 MYOZ2 MYOZ3 MYPN MYRIP MYT1 NACA2 NACAD NAGA NAGLU NAGS NBR1 NCALD NCAPG NCF1 NCK1 NCK2 NCKIPSD NCOA2 NCOA3 NCOA6 NCOR1 NCOR2 NCSTN NDE1 NDEL1 NDN NDRG1 NDUFA1 NDUFA10 NDUFA11 NDUFA2 NDUFAF1 NDUFAF2 NDUFAF3 NDUFAF4 NDUFAF5 NDUFAF6 NDUFS1 NDUFS2 NDUFS3 NDUFS4 NDUFS6 NDUFS7 NDUFS8 NDUFV1 NDUFV2 NEB NEBL NECTIN1 NECTIN2 NECTIN3 NECTIN4 NEDD4 NEDD4L NEFH NEFM NEIL2 NEK6 NES NEU1 NEURL2 NEXN NF1 NF2 NFAT5 NFATC1 NFATC2 NFATC3 NFATC4 NFE2 NGF NGFR NHERF1 NHLRC1 NIPA1 NIPBL NKX2-1 NKX2-5 NKX2-6 NLRP3 NME1 NME1-NME2 NME2 NMS NMT1 NMU NMUR1 NMUR2 NOD2 NODAL NOG NOL3 NOS1 NOS2 NOS3 NOTCH1 NOTCH2 NOTCH3 NOX4 NPC1 NPC1L1 NPC2 NPFFR2 NPHP1 NPHP3 NPHS1 NPHS2 NPNT NPPA NPPB NPR1 NR0B1 NR1D1 NR2F2 NR3C1 NRAP NRCAM NRG1 NSD1 NSDHL NTF3 NTN1 NTRK1 NTRK3 NUBPL NUP62 NUSAP1 NXF2 NXF2B OAT OBSCN OBSL1 OCLN OCRL ODF1 OFD1 OGA OGDH OGG1 OLIG2 OPA1 OPA3 OPHN1 ORAI1 ORC1 OSMR OTX2 OVOL2 OXT OXTR P2RX1 P2RX2 P2RX3 P2RX4 P2RX6 PABPN1 PACSIN1 PACSIN2 PACSIN3 PAFAH1B1 PAK1 PAK4 PALLD PALS1 PANK2 PARD3 PARD6A PARD6B PARD6G PARK7 PARL PARVA PARVB PARVG PATJ PAWR PAX3 PAX4 PAX7 PAX8 PAX9 PC PCBD1 PCCA PCCB PCIF1 PCSK1 PDC PDCD1 PDCD10 PDE4D PDE4DIP PDE5A PDE8B PDGFA PDGFB PDGFRA PDGFRB PDHA1 PDHX PDLIM1 PDLIM2 PDLIM3 PDLIM5 PDLIM7 PDP1 PDPK1 PDPN PDS5A PDS5B PDSS1 PDSS2 PDXP PEAK1 PEMT PEX1 PEX10 PEX13 PEX14 PEX19 PEX2 PEX26 PEX3 PEX5 PEX7 PFKM PFN1 PFN2 PFN3 PFN4 PGAM2 PGK1 PGM1 PGM5 PHACTR1 PHACTR2 PHACTR3 PHACTR4 PHC1 PHC3 PHF6 PHGDH PHIP PHKA1 PHKB PHKG2 PHYH PIGV PIK3CA PIK3CB PIK3CG PIK3R1 PIK3R2 PIN1 PINK1 PIP PIP5K1C PITX2 PITX3 PKD1 PKD2 PKD2L1 PKNOX2 PKP2 PLA2G4A PLA2G6 PLAU PLCB3 PLCE1 PLD2 PLEC PLEKHA5 PLEKHA7 PLEKHG5 PLEKHM2 PLIN1 PLK1 PLN PLOD1 PLOD2 PLOD3 PLP1 PLRG1 PLS1 PLS3 PLXND1 PMM2 PMP22 PNKD PNP PNPLA2 PNPO PODXL POF1B POFUT1 POGLUT2 POGLUT3 POLB POLD1 POLG POLG2 POMGNT1 POMT1 POR POU1F1 PPARA PPARD PPARG PPARGC1A PPARGC1B PPOX PPP1R12A PPP1R12B PPP1R13L PPP1R18 PPP1R42 PPP1R9A PPP2R2B PPP3CA PPP3CB PPT1 PQBP1 PRG4 PRICKLE1 PRKAB1 PRKAB2 PRKAG2 PRKAR1A PRKAR2A PRKCA PRKCE PRKCG PRKCI PRKCQ PRKCSH PRKN PRKRA PRNP PROC PRODH PROK2 PROKR2 PROM1 PRPF40A PRPF40B PRPH PRPH2 PRPS1 PRPS2 PRRT2 PRRX1 PRSS1 PRX PSAP PSEN1 PSEN2 PSMA6 PSMB8 PSMD10 PSRC1 PSTPIP1 PTCD2 PTCH1 PTEN PTGER4 PTGS1 PTGS2 PTH PTH1R PTK2 PTK2B PTPN11 PTPN12 PTPN3 PTPN4 PTPN6 PTPRB PTPRD PTPRJ PTPRO PTPRS PTPRT PTRH2 PTS PUS1 PVR PXK PXN PYGM QDPR RAB11FIP5 RAB23 RAB27A RAB3GAP1 RAB3GAP2 RAB3IP RAB7A RABGAP1 RAC1 RAC3 RACGAP1 RAE1 RAF1 RAG1 RAG2 RAI1 RAMP2 RANBP10 RAPSN RARA RARB RARG RASIP1 RB1 RB1CC1 RBL2 RBM10 RBM28 RBP4 RBPJ RCAN1 RCAN2 RCAN3 RCE1 RDX REEP1 RELA REN RER1 RET RETREG1 RGS14 RGS2 RHAG RHBG RHCG RHOA RHOQ RHOU RITA1 RNASET2 RND3 RNF157 ROCK1 ROCK2 ROR2 RP1 RPA1 RPGRIP1L RPH3AL RPIA RPS19 RPS6KA3 RPS6KB1 RPS6KB2 RPSA RPSA2 RPTOR RRM2B RSU1 RTCB RUNX2 RUNX3 RXRA RXRB RYR1 RYR2 RYR3 S100A6 S100B SACS SALL1 SALL4 SAR1B SAV1 SBDS SBF2 SC5D SCARB2 SCARF2 SCIN SCN1A SCN2A SCN3B SCN4A SCN5A SCN7A SCN8A SCN9A SCNM1 SCNN1A SCO2 SCYL1 SDC1 SDC2 SDC3 SDC4 SDCBP SDHA SDHAF1 SDHAF2 SDHB SDHC SDHD SEC61A1 SEC61A2 SEC63 SELENON SEMA3A SEMA3E SEMA3G SENP2 SEPTIN11 SEPTIN12 SEPTIN7 SEPTIN9 SERP1 SERPINA1 SERPINA6 SERPINB2 SERPINC1 SERPING1 SERPINI1 SETBP1 SETD2 SETX SFTPB SFTPC SGCA SGCB SGCD SGCE SGCG SGCZ SGIP1 SGPL1 SGSH SH2B2 SH3GLB1 SH3GLB2 SH3PXD2A SH3PXD2B SH3TC2 SHANK3 SHC1 SHH SHOX SHROOM1 SHROOM2 SHROOM3 SHROOM4 SIL1 SIRPA SIRPB1 SIRPG SIRT1 SIRT6 SIRT7 SIX1 SIX3 SIX4 SKA1 SKA2 SKAP2 SKI SLC12A1 SLC12A3 SLC12A6 SLC16A1 SLC16A2 SLC16A3 SLC17A5 SLC19A2 SLC22A5 SLC25A12 SLC25A15 SLC25A20 SLC25A22 SLC25A4 SLC26A2 SLC26A5 SLC27A6 SLC29A3 SLC2A1 SLC2A10 SLC2A4 SLC30A1 SLC33A1 SLC34A1 SLC34A2 SLC34A3 SLC35C1 SLC39A13 SLC46A1 SLC4A1 SLC4A3 SLC52A3 SLC5A5 SLC6A3 SLC6A4 SLC6A5 SLC6A6 SLC6A8 SLC7A7 SLC8A1 SLC8A3 SLC9A6 SLCO2A1 SLIT3 SLMAP SMAD4 SMAD5 SMAD6 SMAD7 SMAD9 SMARCAD1 SMN1 SMN2 SMOC1 SMPD1 SMPX SMS SMTN SMTNL1 SMURF1 SMURF2 SMYD1 SNAP23 SNAP25 SNAP29 SNCA SNRPN SNTA1 SNTB1 SNTB2 SNTG1 SNTG2 SOD1 SOD2 SORBS1 SORBS2 SORBS3 SOS1 SOST SOX10 SOX11 SOX15 SOX2 SOX4 SOX9 SP110 SPAG9 SPART SPAST SPATC1 SPEG SPG11 SPG7 SPHK1 SPIRE1 SPIRE2 SPMIP6 SPR SPRED1 SPTA1 SPTAN1 SPTB SPTBN1 SPTBN2 SPTBN4 SPTBN5 SPTLC1 SRC SRCIN1 SRD5A3 SRF SRI SRL SRPK3 SRSF1 SRSF10 SRSF2 SSH1 SSH2 SSH3 SSPN SSR1 SSTR2 SSTR5 ST3GAL5 STAB1 STAB2 STAT1 STAT3 STBD1 STIM1 STK17B STK38L STMN1 STRA6 STX1A STX4 STXBP4 SUCLA2 SUCLG1 SUFU SULF1 SULF2 SUN2 SUOX SUPV3L1 SURF1 SVIL SYN1 SYNC SYNE1 SYNE2 SYNE3 SYNE4 SYNM SYNPO SYNPO2 SYNPO2L SYPL2 SYT7 TAB1 TACR1 TACR2 TACR3 TAF1 TAF5 TAGLN TARS1 TBCD TBCE TBP TBX1 TBX15 TBX20 TBX22 TBX5 TBXA2R TCAP TCERG1 TCERG1L TCF15 TCF21 TCF4 TCF7L2 TCIRG1 TCN2 TCOF1 TDG TEAD1 TEK TERF1 TESK1 TF TFAM TFAP2A TFAP2B TFB1M TGFB1 TGFB2 TGFB3 TGFBR1 TGFBR2 TGFBR3 TGM2 TH THAP1 THBD THBS1 TIE1 TIMM8A TIMP3 TIMP4 TK2 TLN1 TLN2 TLR4 TLR9 TMEM216 TMEM38A TMEM38B TMEM67 TMOD1 TMOD2 TMOD3 TMOD4 TMPRSS15 TMSB10 TMSB15A TMSB15B TMSB4X TMSB4Y TNF TNFRSF11B TNFRSF1A TNFSF11 TNNC1 TNNC2 TNNI1 TNNI2 TNNI3 TNNT1 TNNT2 TNNT3 TNS1 TNS4 TNXB TOR1A TP53 TP63 TPCN2 TPI1 TPM1 TPM2 TPM3 TPM4 TPP1 TPPP TPPP3 TRAF2 TRDN TREM2 TREX1 TRH TRIM2 TRIM3 TRIM32 TRIM37 TRIM45 TRIM54 TRIM55 TRIM63 TRIM71 TRIM72 TRIO TRIOBP TRIP11 TRPC1 TRPM6 TRPM7 TRPS1 TRPV1 TRPV4 TSC1 TSC2 TSEN54 TSFM TSHB TSHZ3 TSPYL1 TTBK2 TTC19 TTC8 TTLL4 TTLL6 TTN TTPA TTR TUBA8 TUBB3 TUBGCP3 TUBGCP5 TUBGCP6 TULP1 TWF1 TWF2 TWIST1 TWIST2 TXNRD2 TYMP TYROBP UBA1 UBE3A UBE4B UBP1 UBR1 UBR2 UCHL3 UPB1 UQCRB UQCRQ UROS USH1G USH2A USP14 USP19 UTRN UTS2 UXT VAPB VASP VAV2 VAV3 VCAM1 VCAN VCL VCP VDAC3 VDR VEGFA VEGFB VHL VIL1 VILL VIM VIPR1 VLDLR VN1R4 VPS13A VPS13B VPS16 VPS18 VPS33B VPS41 VPS54 VRK1 VWF WAC WAS WASF1 WASF2 WASF3 WASHC5 WASL WBP4 WDPCP WDR1 WFS1 WHAMM WHRN WIPF1 WIPF2 WIPF3 WNK1 WNT5A WNT7A WT1 WWC1 WWC2 WWOX WWP1 WWP2 WWTR1 XBP1 XDH XIRP1 XIRP2 XPA YAP1 YARS1 YWHAH YWHAQ ZDHHC13 ZEB2 ZFP36L1 ZFPM1 ZFPM2 ZFYVE26 ZFYVE27 ZIC3 ZMPSTE24 ZNF174 ZNF469 ZNF592 ZNF74 ZYX

Column: pone.0110888.s002.xlsx-VM-Unnamed_1
Caption: 9 disease groups, including annotation detailed in the next subsection, can be found in **Table S2**  Full ranked gene lists for each disease group. (XLSX)  Click here for additional data file
Genes (1261): A2M AAAS ABCA1 ABCA10 ABCA12 ABCA13 ABCA2 ABCA3 ABCA4 ABCA5 ABCA6 ABCA7 ABCA8 ABCA9 ABCB1 ABCB10 ABCB11 ABCB4 ABCB5 ABCB6 ABCB7 ABCB8 ABCB9 ABCC1 ABCC10 ABCC11 ABCC12 ABCC2 ABCC3 ABCC4 ABCC5 ABCC6 ABCC8 ABCC9 ABCD1 ABCD2 ABCD3 ABCD4 ABCE1 ABCF1 ABCF2 ABCF3 ABCG1 ABCG2 ABCG4 ABCG5 ABCG8 ABHD12 ABHD5 ACAD9 ACADS ACADSB ACADVL ACP2 ACP3 ACP5 ACR ACTA1 ACTN1 ACTN2 ACTN4 ACY1 ADA ADRA2A ADRA2B ADRA2C ADRB2 ADSL AFG2A AFG2B AFG3L2 AFTPH AGA AGL AGRN AGTRAP AIP AK9 AKT1 AKT2 AKT3 AKTIP ALAD ALB ALDH18A1 ALDOA ALDOB ALPL ALS2 ALX3 AMBRA1 AMER1 AMPD1 AMPH ANKH ANKRD27 ANO5 ANPEP ANXA11 ANXA3 AP1B1 AP1G1 AP1G2 AP1M1 AP1M2 AP1S1 AP1S2 AP1S3 AP2A1 AP2A2 AP2B1 AP2M1 AP2S1 AP3B1 AP3B2 AP3M1 AP3S1 AP3S2 AP4E1 APBB1IP APOA1 APOB APP APPBP2 APPL1 APTX AQP2 AQP6 AR ARCN1 ARFGAP1 ARHGAP21 ARL3 ARL8A ARL8B ARMC10 ARRB1 ARRB2 ARSA ARSB ARSD ARSG ASAH1 ASCC3 ASPSCR1 ASS1 ATAD1 ATAD2 ATAD2B ATAD3A ATAD3B ATAD3C ATAD5 ATG14 ATG16L1 ATG5 ATG9A ATL1 ATM ATP13A2 ATP5F1B ATP6AP1 ATP6V0A1 ATP6V0A2 ATP6V0A4 ATP6V0B ATP6V0C ATP6V0D1 ATP6V0D2 ATP6V0E1 ATP6V0E2 ATP6V1B1 ATP6V1D ATP6V1F ATP6V1G1 ATP6V1G2 ATP6V1G3 ATP6V1H ATP7A ATP8A1 ATXN1 ATXN2 ATXN3 AZU1 B2M B4GALT1 BACE1 BAG3 BAIAP2L2 BCAR1 BCL10 BCS1L BIN1 BLOC1S1 BRPF3 BSCL2 BSG C9orf72 CA4 CACNA1A CACNA1S CACNG2 CACNG3 CACNG4 CACNG8 CADPS CADPS2 CALCRL CALM1 CALM2 CALM3 CALU CALY CAMK2A CAMK2B CAMK2D CAMK2G CAMKV CAP1 CAPN3 CAT CAV1 CAV2 CAV3 CAVIN1 CCBE1 CCKAR CCN6 CCT5 CCZ1 CCZ1B CD164 CD1B CD1D CD1E CD36 CD46 CD63 CD68 CD74 CD9 CDC42 CDC6 CFD CFL1 CFTR CHAT CHD7 CHID1 CHIT1 CHMP4A CHRNA1 CHRNB1 CHRND CHRNE CHTF18 CIT CLCA1 CLCF1 CLCN1 CLCN3 CLCN7 CLCNKB CLIC4 CLN3 CLN5 CLPB CLPX CLTA CLTB CLTC CLTCL1 CLU CNBP CNTN1 COA5 COL1A1 COL1A2 COL6A1 COL6A2 COL6A3 COL9A3 COLQ COPA COPB1 COPB2 COPE COPG1 COPZ1 COPZ2 COQ2 COQ8A COQ9 CORO1A COX6B1 CPA2 CPOX CPT1A CPT2 CRK CRYAB CSK CSPG5 CST3 CTBS CTNND2 CTNS CTSA CTSB CTSC CTSD CTSF CTSH CTSK CTSL CTSO CTSS CTSV CTSZ CUBN CUZD1 CXCR2 CYB561A3 CYLC1 CYP27A1 CYP27B1 CYP2R1 CYP7B1 D2HGDH DAB2 DAGLA DAGLB DAPK2 DBH DCLRE1C DCT DCTN1 DENND1A DES DGKA DGKB DGKD DGKE DGKG DGKH DGKI DGKQ DGKZ DGUOK DIPK2A DLD DLG4 DMBT1 DMC1 DMD DMGDH DMPK DMXL2 DNAH1 DNAH10 DNAH11 DNAH12 DNAH14 DNAH17 DNAH2 DNAH3 DNAH5 DNAH6 DNAH7 DNAH8 DNAH9 DNAJC5 DNASE2 DNASE2B DNM2 DOC2A DOK7 DPM1 DPP7 DRAM1 DRAM2 DRC11 DRD2 DRD4 DTNBP1 DYNC1H1 DYNC2H1 DYSF ECE2 EGF EGFR EGR2 ELAPOR1 EMD ENO3 ENTPD4 ENTPD7 EPDR1 EPN2 EPS15 EQTN ERBB3 ERCC6 ERCC8 ERLIN2 ETFA ETFB ETFDH EVA1A EXOC3 EYA1 F13A1 F2 F2R F2RL2 F2RL3 F5 F8 FA2H FAH FASLG FASTKD2 FBN1 FBN2 FCER1G FGA FGB FGD4 FGF10 FGF23 FGFR2 FGFR3 FGG FHL1 FIGN FIGNL1 FKRP FKTN FLNA FLNC FLOT2 FLVCR1 FN1 FNBP1 FNDC3A FOXRED1 FUCA1 FYCO1 FYN GAA GABARAP GABARAPL1 GABARAPL2 GABRA2 GAD1 GAD2 GALC GALNS GAN GAS6 GBA1 GBE1 GC GCK GCLC GDAP1 GGH GIPC1 GJA1 GJB1 GJC2 GK GLA GLB1 GLE1 GLI3 GLMP GLRA1 GLRB GM2A GNA11 GNA12 GNA13 GNA14 GNA15 GNAI1 GNAI2 GNAI3 GNAQ GNB1 GNB2 GNB3 GNB4 GNB5 GNE GNG10 GNG11 GNG12 GNG13 GNG2 GNG3 GNG4 GNG5 GNG7 GNG8 GNGT1 GNGT2 GNS GOLGA5 GOT1 GP1BA GP1BB GP5 GP6 GP9 GPC3 GPHN GPHRA GPHRB GPI GPN1 GPR143 GPRC5A GPRC5C GRB2 GRIA1 GRIA2 GRIA3 GRIA4 GSN GUSB HABP4 HADHA HADHB HCK HCRT HEXA HEXB HGF HGSNAT HIP1 HIP1R HK1 HK2 HK3 HKDC1 HLA-A HLA-B HLA-C HLA-DMA HLA-DMB HLA-DOA HLA-DOB HLA-DPA1 HLA-DPB1 HLA-DQA1 HLA-DQA2 HLA-DQB1 HLA-DQB2 HLA-DRA HLA-DRB1 HLA-DRB3 HLA-DRB4 HLA-DRB5 HLA-E HLA-F HLA-G HMBS HOOK1 HOOK2 HOOK3 HOXA13 HPS1 HPS4 HPSE HRG HSPA5 HSPA8 HSPB1 HSPB3 HSPB8 HSPD1 HSPG2 HTT HYAL1 HYAL2 HYAL3 HYCC1 ICA1 IDS IDUA IFI30 IGF1 IGF2R IGHMBP2 IL15RA IL4I1 INS INSR IRGM ISCU ITGA2B ITGA6 ITGB3 ITGB4 ITM2C ITPR1 ITPR2 ITPR3 IZUMO1 KATNA1 KATNAL1 KATNAL2 KCNA1 KCNE1 KCNE2 KCNJ1 KCNJ11 KCNJ2 KCNQ1 KDM5C KIAA0319L KIF1A KIF1B KIF5A KIFC3 KNG1 LAMA2 LAMB2 LAMP1 LAMP2 LAMP3 LAMP5 LAMTOR1 LAMTOR2 LAPTM5 LARGE1 LAT LBR LCK LCP2 LDB3 LDHA LDLR LDLRAP1 LEFTY2 LGMN LHCGR LIPA LITAF LMAN1 LMBRD1 LMNA LMX1B LONP1 LONP2 LPIN1 LRBA LRP2 LYN LYST M6PR MAN2B1 MANBA MAP1LC3A MAP1LC3B MAP1LC3B2 MAP1LC3C MAPK1 MAPK14 MAPK3 MARCHF1 MARCHF11 MARCHF2 MARCHF3 MARCHF8 MARCHF9 MATR3 MCCC2 MCFD2 MCM2 MCM3 MCM4 MCM6 MCM7 MCM8 MCM9 MCOLN1 MDM2 MDN1 MECP2 MED25 MFN2 MFSD8 MGLL MKS1 MMD MMP13 MMP2 MMRN1 MPI MPL MPO MPV17 MPZ MSN MTHFR MTM1 MTMR2 MTOR MUSK MVK MYH3 MYH7 MYO6 MYO7A MYOF MYOT N4BP3 NAAA NAGA NAGLU NAIP NAPSA NAV1 NAV2 NAV3 NBR1 NCALD NCK1 NCK2 NCSTN NDRG1 NDUFA1 NDUFA11 NDUFAF1 NDUFAF2 NDUFAF3 NDUFAF4 NDUFAF5 NDUFS1 NDUFS2 NDUFS4 NDUFS6 NDUFV1 NDUFV2 NEB NECAP1 NECAP2 NEU1 NEU4 NF1 NIPA1 NKX2-1 NOS3 NOSTRIN NPC1 NPC1L1 NPC2 NPHS1 NPHS2 NPPA NSF NSG2 NTPCR NUBP1 NUBPL NUP62 NVL OAT OCA2 OCRL OPA1 ORAI1 ORC1 ORC4 OTOF P2RY1 P2RY12 P2RY2 PABPN1 PAX3 PCSK4 PCSK9 PCYOX1 PDGFA PDGFB PDGFRB PDPK1 PDSS1 PDSS2 PEBP4 PEX1 PEX6 PEX7 PF4 PFKM PFN1 PGAM2 PGK1 PGM1 PHAF1 PHKA1 PHLDA1 PHYH PICALM PICK1 PIK3CA PIK3CB PIK3CG PIK3R1 PIK3R2 PIK3R3 PIK3R5 PIKFYVE PIP4P1 PIP4P2 PLA2G15 PLA2G4A PLA2G4D PLA2G4F PLA2G6 PLBD2 PLCE1 PLCG2 PLEK PLEKHF1 PLEKHG5 PLG PLOD3 PLP1 PMM2 PMP22 PNPLA7 POLG POLG2 POMGNT1 POMT1 PON2 POTEI PPBP PPIA PPT1 PPT2 PRCP PRDX6 PRF1 PRKCA PRKCB PRKCD PRKCE PRKCG PRKCH PRKCQ PRKCZ PRNP PROS1 PRPS1 PRPS2 PRSS1 PRSS16 PRX PSAP PSAPL1 PSEN1 PSEN2 PSMC1 PSMC2 PSMC3 PSMC4 PSMC5 PSMC6 PTEN PTK2 PTPN1 PTPN11 PUS1 PYGM RAB11FIP1 RAB13 RAB14 RAB21 RAB27A RAB27B RAB3A RAB7A RAB9A RAC1 RAC2 RAD17 RAD51 RAD51B RAD51D RAF1 RAG1 RAG2 RAMP2 RAMP3 RAP1A RAP1B RAP1GDS1 RAPGEF3 RAPGEF4 RAPSN RASGRP1 RASGRP2 RASSF9 RBM28 REEP1 RET RFC1 RFC2 RFC3 RFC4 RFC5 RHBG RHOA RHOB RHOG RILP RNASE2 RND2 RNF13 RNF152 RNF213 RPH3A RPH3AL RPS27A RPTOR RRAGA RRAGB RRAGC RRAGD RUBCN RUVBL1 RUVBL2 RYR1 SACS SALL4 SAR1B SBF2 SCAMP5 SCAP SCARB2 SCG3 SCGN SCN4A SCYL1 SDHA SDHAF1 SEC13 SEC23A SEC23B SEC23IP SEC24A SEC24B SEC24C SEC24D SEC31A SEC31B SELP SEMA3E SEMA4C SEPTIN9 SERPINA1 SERPINA5 SERPINE1 SERPINF2 SERPING1 SETX SFTPB SFTPD SGCA SGCB SGCG SGIP1 SGSH SH3KBP1 SH3TC2 SHC1 SIAE SIDT2 SIL1 SLC11A1 SLC11A2 SLC12A1 SLC12A3 SLC12A6 SLC15A3 SLC15A4 SLC16A1 SLC16A2 SLC17A5 SLC17A6 SLC17A7 SLC17A8 SLC18A1 SLC18A2 SLC18A3 SLC19A2 SLC22A17 SLC22A5 SLC25A20 SLC25A4 SLC26A11 SLC29A3 SLC2A4 SLC2A8 SLC30A2 SLC30A3 SLC30A5 SLC30A8 SLC32A1 SLC33A1 SLC34A3 SLC35F6 SLC36A1 SLC39A13 SLC3A1 SLC45A2 SLC48A1 SLC4A1 SLC52A3 SLC5A6 SLC6A17 SLC6A5 SLC7A7 SLC9A6 SMAGP SMN1 SMN2 SMPD1 SNAP23 SNAP29 SNAPIN SNCA SNTB2 SNX15 SNX16 SNX17 SNX19 SNX21 SNX22 SNX24 SNX5 SNX6 SNX7 SNX9 SOD1 SORT1 SOS1 SOST SOX10 SPACA3 SPARC SPART SPAST SPG11 SPG7 SPHK2 SPPL2A SPRED2 SPTLC1 SRC SREBF1 SREBF2 SRGN SRP54 SRPRA STIM1 STS STX1A STX3 STX4 STX7 STXBP2 STXBP3 STXBP5 SUCLA2 SUN1 SV2A SV2B SV2C SVOP SYCN SYK SYN1 SYN3 SYNE1 SYNE2 SYNGR1 SYNPR SYNRG SYP SYPL1 SYT1 SYT10 SYT11 SYT12 SYT2 SYT3 SYT4 SYT5 SYT6 SYT7 SYT9 SYTL4 TAF9 TAOK2 TAP1 TAP2 TBX5 TBXA2R TCAP TCIRG1 TCN2 TEX101 TF TGFB1 TGFB2 TGFB3 TH THBS1 THPO TIAL1 TIMM8A TIMP1 TK2 TLN1 TLR1 TLR6 TLR7 TLR9 TM9SF1 TMED10 TMED2 TMED3 TMED7 TMEM192 TMEM63A TMEM67 TMEM74 TMEM9 TMEM97 TMPRSS15 TMSB4X TNFRSF11B TNFSF11 TNK2 TNNT1 TOM1L1 TOR1B TOR2A TOR4A TPCN1 TPCN2 TPI1 TPM2 TPM3 TPP1 TRAPPC12 TREX1 TRH TRIM23 TRIM32 TRIM72 TRIP10 TRIP13 TRPC3 TRPC6 TRPC7 TRPS1 TRPV4 TSFM TSPAN1 TSPAN8 TTC19 TTC3 TTN TUBA4A TUBB3 TXNDC5 TYMP TYR TYRP1 UBA1 UBA52 UBB UBC ULK1 ULK2 UNC13D UNC93B1 UQCRB UQCRQ USP4 USP5 USP6 UVRAG VAMP1 VAMP2 VAMP3 VAMP4 VAMP7 VAMP8 VAPB VAV1 VAV2 VAV3 VCL VCP VDR VEGFA VEGFB VEGFC VEGFD VGF VIPAS39 VMA21 VMA22 VMP1 VOPP1 VPS13A VPS16 VPS18 VPS33A VPS33B VPS36 VPS39 VPS41 VPS4A VPS4B VRK1 VWA8 VWF WAS WASHC5 WASL WDFY3 WDR1 WDR48 WHAMM WIPI1 WIPI2 WLS WRNIP1 XDH YARS1 YKT6 YME1L1 YWHAZ ZDHHC13 ZDHHC17 ZDHHC8 ZER1 ZFYVE26 ZFYVE27 ZG16 ZNRF1 ZNRF2 ZP3

Column: pone.0110888.s003.xlsx-Table_S3-Unnamed_1
Caption: Dystrophies and Metabolic Myopathies, along with each gene score and breakdown of partial scores. **Table S3**  Ranked lists of known genes for each disease group. (XLSX)  Click here for additional data file
Genes (100): ACADVL ACTA1 AGL AGRN ANO5 ATP2A1 BAG3 BIN1 CACNA1S CAPN3 CAV3 CAVIN1 CHAT CHKB CHRNA1 CHRNB1 CHRND CHRNE CHRNG CLCN1 CNBP CNTN1 COL6A1 COL6A2 COL6A3 COLQ CPT2 CRYAB DAG1 DES DMD DMPK DNM2 DOK7 DPAGT1 DPM2 DPM3 DYSF EMD ENO3 FHL1 FKRP FKTN FLNC GAA GBE1 GFPT1 GNE GYG1 GYS1 HSPG2 ITGA7 LAMA2 LAMB2 LAMP2 LARGE1 LDB3 LDHA LMNA LPIN1 MTM1 MTMR14 MUSK MYH2 MYH7 MYOT NEB PABPN1 PFKM PGAM2 PGK1 PGM1 PHKA1 PLEC PNPLA2 POMGNT1 POMT1 POMT2 PYGM RAPSN RYR1 SCN4A SELENON SGCA SGCB SGCD SGCG SLC22A5 SLC25A20 STIM1 SYNE1 SYNE2 TCAP TNNT1 TPM2 TPM3 TRIM32 TTN VCP VMA21
